Paper: PMC12081863 (part 2 of 2)
Gene lists read by software from the paper's tables and supplementary files (Rummagene). Names were converted to human gene symbols, whatever the organism studied; row order is not kept.

Column: 41598_2025_1459_MOESM2_ESM.xlsx-WGCNA-turquoise
Genes (2423): AAR2 AASDHPPT ABCB6 ABCE1 ABCF3 ABHD17C ACAD10 ACBD4 ACBD6 ACER3 ACKR3 ACOX2 ACOX3 ACSF2 ACSL3 ACSL4 ACSS1 ACTB ACTR3 ACTR3B ACTR8 ACVR1B ADAM10 ADAM15 ADAM17 ADAM21 ADAM22 ADAMTS13 ADAMTS3 ADAMTSL3 ADAP2 ADCYAP1 ADD3 ADGRB1 ADGRD1 ADK ADO ADRM1 AFF1 AFG3L2 AFMID AGA AGAP3 AGFG1 AGK AGO1 AGO3 AGPAT1 AGPAT2 AGPAT3 AGPAT5 AGPS AHCTF1 AHR AIDA AIFM1 AIMP1 AIRIM AJM1 AK2 AK6 AKAP12 AKIRIN1 AKIRIN2 AKT2 AKTIP ALDH16A1 ALDH18A1 ALDH1A1 ALDH1B1 ALDH4A1 ALG10 ALG8 ALG9 ALKBH3 ALKBH5 ALKBH6 ALS2 ALS2CL ANAPC10 ANGPTL1 ANK2 ANKH ANKRD12 ANKRD13C ANKRD17 ANKRD44 ANKRD49 ANKRD50 ANKS6 ANXA11 ANXA4 AP1AR AP1G1 AP1S1 AP3M1 AP3S2 AP4S1 AP5M1 AP5Z1 APBA1 APBB1IP APC APCDD1 APEX1 APEX2 API5 APOA1 APOBEC3C APPBP2 ARAF ARB2A ARF1 ARF3 ARF4 ARFGAP2 ARFIP1 ARFIP2 ARFRP1 ARGLU1 ARHGAP11A ARHGAP17 ARHGAP18 ARHGDIA ARHGEF5 ARID2 ARID4B ARID5B ARIH1 ARIH2 ARK2N ARL1 ARL13B ARL14EP ARL16 ARL2 ARL2BP ARL5A ARL6IP5 ARMC1 ARMC10 ARMC5 ARMC7 ARMC8 ARMCX3 ARMH3 ARMH4 ARPC1A ARPC3 ARPC4-TTLL3 ARPP19 ARRDC3 ARSA ARSB ARSI ARSJ ASAH2B ASAP1 ASAP2 ASAP3 ASB13 ASB6 ASMT ASPA ASXL2 ATF1 ATG12 ATG2A ATG3 ATG4D ATIC ATM ATN1 ATOH7 ATP10D ATP11B ATP13A3 ATP13A5 ATP2A2 ATP5F1B ATP5ME ATP5PB ATP5PO ATP6V0B ATP6V1C1 ATP8B2 ATPAF2 ATRX ATXN1 ATXN7 AXL AZGP1 AZI2 AZIN1 B3GNT2 B3GNT5 B4GALNT4 B4GALT1 BABAM1 BACH1 BAG4 BAG6 BANF1 BAP1 BAZ1B BAZ2A BAZ2B BBS7 BCAS2 BCAT2 BCKDHA BCL2L12 BCL9 BCLAF1 BEND6 BGN BIRC6 BLOC1S2 BLOC1S5 BLOC1S6 BLTP1 BLTP3B BLZF1 BMAL2 BNC2 BNIP2 BNIP3L BOLA1 BORCS7 BPGM BPNT1 BPNT2 BPTF BRD10 BRF1 BROX BRPF3 BRWD3 BSCL2 BTBD1 BTBD10 BTBD16 BTBD2 BTC BTD BTF3L4 BTG1 BUD13 BUD31 BZW1 C11orf58 C17orf107 C18orf32 C1D C1GALT1 C1QBP C1orf116 C1orf52 C20orf204 C21orf91 C3orf38 C4orf33 C6orf120 C6orf136 C9orf72 CA11 CA2 CAAP1 CAB39 CABIN1 CACNA1F CACYBP CALCOCO1 CALM2 CALU CAMK1 CAMSAP1 CAMSAP2 CAMTA2 CAND1 CANT1 CAPN1 CAPZA2 CARD10 CARMIL1 CASP3 CASP7 CASTOR1 CASTOR2 CASZ1 CATSPERG CBFB CBL CBX1 CC2D1A CCDC117 CCDC124 CCDC25 CCDC28B CCDC32 CCDC47 CCDC59 CCDC91 CCER2 CCL20 CCN4 CCNB1IP1 CCNE1 CCNG2 CCNI CCNI2 CCNJ CCNK CCNY CCNYL1 CCSER1 CCT3 CCT4 CCT5 CCT7 CCT8 CCZ1B CD209 CD300LB CD4 CD58 CD59 CD82 CDAN1 CDC123 CDC20 CDC25B CDC27 CDC34 CDC37L1 CDC50A CDC6 CDH1 CDH13 CDK11B CDK12 CDK14 CDK15 CDK17 CDK18 CDK2 CDK4 CDK5RAP1 CDK5RAP2 CDK8 CDON CDPF1 CDV3 CEMIP CENPC CENPK CENPL CENPN CENPO CEP120 CEP131 CEP135 CEP15 CEP170 CEP350 CEP76 CEP85L CEP97 CERS5 CES1 CFI CGN CHD3 CHD8 CHD9 CHL1 CHML CHMP1A CHMP2B CHRAC1 CHST10 CHTOP CHURC1 CIAO1 CIAPIN1 CINP CIP2A CIRBP CISD2 CITED4 CKS1B CLDN18 CLDN22 CLDND1 CLEC16A CLIC2 CLIC4 CLIP1 CLK3 CLMP CLN5 CLPTM1 CLPX CLSTN2 CLTA CMC1 CMPK1 CMTR2 CNBP CNIH1 CNN3 CNOT10 CNOT12 CNOT2 CNOT3 CNOT9 CNTNAP3C COA7 COASY COG4 COG7 COL24A1 COL4A1 COL5A2 COLEC12 COLGALT1 COLGALT2 COMMD10 COMMD2 COPA COPB1 COPB2 COPE COPS2 COPS4 COPS6 COPS7B COPS8 COPZ1 COQ10B COQ3 COQ8A COQ9 COX10 COX11 CPD CPE CPEB2 CPEB4 CPNE3 CPSF2 CRCP CREB1 CREB3 CRELD1 CRIP2 CRISPLD1 CRTC1 CRYBG2 CS CSE1L CSF1 CSF2RB CSNK1A1 CSNK1G3 CSNK2A3 CSTF2T CTBS CTDP1 CTDSP2 CTDSPL2 CTIF CTNNA1 CTNNB1 CTNNBIP1 CTNNBL1 CTPS2 CTSF CUL2 CWC22 CXCL8 CXCR5 CXXC5 CYB5R2 CYB5R4 CYBRD1 CYCS CYP1B1 CYP20A1 CYP2R1 CYP4F3 CYP51A1 CYSLTR1 CYTIP DAD1 DAZAP1 DBF4 DCAF1 DCAF13 DCTN1 DCTN4 DCUN1D1 DCUN1D3 DDB2 DDHD1 DDHD2 DDI2 DDX10 DDX18 DDX21 DDX41 DDX46 DDX49 DDX52 DDX54 DEFB131B DEGS1 DEK DENND10 DENND1B DENND4A DEPDC1B DERL1 DGAT1 DGCR2 DGCR6 DHRS1 DHRS11 DHRS7 DHX29 DHX33 DHX36 DHX57 DHX9 DIAPH1 DIAPH2 DICER1 DIMT1 DIS3 DIXDC1 DLC1 DLD DLG1 DMAP1 DNAJA2 DNAJB1 DNAJB11 DNAJB14 DNAJB4 DNAJB6 DNAJB9 DNAJC10 DNAJC15 DNAJC21 DNAJC3 DNAJC7 DNAL1 DNPEP DNTTIP1 DOLPP1 DPAGT1 DPH3 DPM1 DPP7 DPP8 DPY19L4 DPYD DR1 DRD4 DRG2 DROSHA DTNB DTWD1 DUS1L DUSP11 DUSP16 DUSP26 DUSP3 DUSP5 DUSP6 DVL1 DYRK2 E2F6 EAF1 ECD ECHDC1 ECHDC3 ECSIT EDEM2 EDF1 EDNRA EEA1 EEF1E1 EEF2 EFCAB14 EFL1 EFR3A EGLN2 EGR2 EGR3 EHMT2 EI24 EIF1AX EIF2AK1 EIF2AK2 EIF2AK3 EIF2B4 EIF2S1 EIF3A EIF3C EIF3CL EIF3J EIF3M EIF4E EIF4G2 EIF4G3 EIF5 EIF5A2 EIF5B ELAVL1 ELF1 ELF2 ELK3 ELK4 ELL2 ELMO3 ELP1 EMB EMC1 EMP3 ENTREP1 EPC1 EPDR1 EPHA4 EPHB4 EPRS1 EPS15 EPS15L1 ERAP1 ERBIN ERCC8 ERGIC2 ERGIC3 ERH ERI1 ERLEC1 ERLIN1 ERO1B ESF1 ESR1 ESS2 ETFA ETNK1 EVI2B EXOC3L1 EXOC5 EXOC8 EXOSC3 EXOSC7 F11R FAAP20 FAHD2B FAM110A FAM114A1 FAM114A2 FAM117A FAM120A FAM131B FAM133B FAM13B FAM161B FAM169A FAM184A FAM194C FAM204A FAM20A FAM20C FAM234A FAM32A FAM53B FAR2 FASTK FBH1 FBL FBXL3 FBXL5 FBXO11 FBXO3 FBXO33 FBXO34 FBXO44 FBXO45 FBXO46 FBXW11 FBXW2 FBXW4 FBXW8 FCER1A FCHO2 FEM1B FERRY3 FGD4 FGF10 FGF7 FGFR1OP2 FGL2 FIBCD1 FIP1L1 FKBP14 FKBP1A FKBP2 FKBP8 FKTN FLII FLT3LG FLVCR1 FLYWCH2 FMC1-LUC7L2 FMN1 FMNL2 FNDC3A FNIP1 FNIP2 FOXD2 FOXN2 FRMD6 FRRS1 FRS2 FRS3 FSCN1 FSTL1 FTSJ1 FUS FXR2 FYTTD1 FZD6 G6PD GABPB2 GABRG3 GADD45G GAK GALE GALM GALNT1 GALNT11 GALT GAPVD1 GAR1 GASK1A GASK1B GATA6 GATC GBE1 GCAT GCC2 GCFC2 GCLM GCNT1 GCNT4 GDAP1 GDI2 GEMIN8 GFM1 GFRA3 GGTLC3 GIPC1 GLIPR1 GLRX GLUD2 GLUL GLYATL1 GMEB1 GMEB2 GNA13 GNAL GNB1 GNG7 GNG8 GNL2 GNL3L GNPNAT1 GNPTG GOLGA4 GOLGA5 GOLGA8M GOLPH3L GOLT1B GORASP2 GOSR2 GP1BB GPA33 GPAA1 GPATCH11 GPATCH2L GPATCH3 GPBP1 GPR108 GPR137 GPR137B GPR143 GPR155 GPR157 GPR39 GPS1 GPX7 GREM1 GRM6 GRPR GRSF1 GSDME GSK3B GSPT1 GSTA4 GSTCD GSTZ1 GTF2A1 GTF2B GTF2F2 GTF2H1 GTF2H3 GTF2IRD1 GTF3C1 GTPBP10 GUSB GXYLT1 H2AB3 H3-3A H3-3B HADHB HAPSTR1 HAUS2 HAUS8 HAVCR2 HCFC1 HCFC2 HDAC2 HDGFL2 HDGFL3 HDHD2 HDX HECTD4 HEMK1 HERC1 HERC2 HERC4 HFE HIBADH HIF1AN HIGD1A HINT2 HIP1 HIPK1 HIPK2 HK3 HLF HLTF HLX HMG20A HMGB1 HMGB2 HMGCL HMGN4 HNMT HNRNPF HNRNPH3 HNRNPK HNRNPLL HOMER1 HOOK3 HP1BP3 HPGDS HPRT1 HSD17B12 HSD3B2 HSDL1 HSPA12B HSPA4L HSPA8 HSPB1 HSPE1 HSPE1-MOB4 HTD2 HTR4 HTR7 HUS1 HYCC1 HYCC2 HYI HYOU1 ICAM3 ICAM5 ICE1 ICE2 ICMT ID2 IDE IDH1 IDS IFFO2 IFI27L2 IFNAR2 IGF1 IGF2BP3 IGFBP5 IKZF5 IL10 IL13RA2 IL17RC IL17RE IL36R IL6ST IL7 ILF2 IMPA1 IMPA2 IMPDH1 INCENP INF2 ING3 INHBA INIP INO80 INO80C INPP4A INPP5F INPP5J INSIG2 INTS1 INTS13 INTS2 INTS6 INVS IP6K1 IPO5 IPO8 IQCF1 IQSEC1 IQSEC2 IRAK3 IRAK4 IRF2 IRGQ ISG20L2 ITCH ITGA3 ITGA6 ITGAV ITGB1 ITM2A ITPA ITPRIPL2 IZUMO4 JAG2 JOSD2 JPT2 JUND KAT5 KBTBD2 KCMF1 KCNH7 KCNJ5 KCNT2 KCTD10 KCTD9 KDELR2 KDELR3 KDF1 KDM4C KDSR KHK KIAA0825 KIAA1143 KIAA1586 KIAA2013 KIF13B KIF1B KIF20B KIF22 KIF2A KIF5B KIFAP3 KIT KIZ KLF10 KLHDC10 KLHL12 KLHL28 KLHL4 KMT2C KMT2E KPNA1 KPNA2 KPNA5 KPNB1 KRAS KREMEN2 KRR1 KRT7 L3MBTL3 LACC1 LACTB LAMA5 LAMC1 LAMP5 LAMTOR3 LARP1 LARP1B LARP4 LARP7 LAS1L LASP1 LBH LBR LCMT2 LCOR LDHA LETMD1 LGI3 LGMN LHB LIF LIG1 LIG4 LIMK2 LIMS1 LIN7B LMAN2 LMF1 LMNB1 LNPK LOC102724197 LOX LPIN3 LRFN5 LRG1 LRP10 LRP12 LRP2BP LRP3 LRP5 LRP8 LRPPRC LRRC36 LRRC4 LRRC75B LRRC8D LRRCC1 LRSAM1 LTBR LUZP1 LY75-CD302 LYAR LYL1 LYPLA1 LYSMD1 LYSMD4 LYST LYVE1 LZTFL1 MACO1 MACROD1 MAF1 MAGT1 MAIP1 MAK16 MALT1 MAML2 MAN1B1 MAN2A1 MANEA MAP1LC3A MAP1S MAP2K5 MAP3K1 MAP3K11 MAP3K14 MAP3K2 MAP3K3 MAP3K6 MAP4K4 MAP4K5 MAP9 MAPK14 MAPK6 MAPK8 MAPKAPK5 MASTL MATN4 MATR3 MBD4 MBD5 MBNL1 MBNL2 MBTPS2 MCCC2 MCFD2 MCM8 MCM9 MCMBP MCOLN1 MCRS1 MCTP2 MDFIC MDN1 MDP1 MEAK7 MECR MED14 MED16 MED17 MED21 MED22 MED28 MEF2C MEN1 METAP2 METTL13 METTL14 METTL16 METTL25 METTL26 METTL2A METTL2B METTL6 METTL8 METTL9 MEX3C MFAP3 MFHAS1 MGA MGAM2 MGAT2 MGAT4B MGST1 MICOS10-NBL1 MICU1 MIDEAS MIEF1 MIEN1 MIER1 MIER3 MILR1 MIMS1 MIMS2 MIOS MIPEP MIS12 MLLT1 MLLT10 MLLT6 MLPH MMADHC MMP13 MMRN1 MN1 MOAP1 MOB1A MOB1B MON1B MORC2 MOSPD1 MOSPD2 MOV10 MPZL1 MPZL3 MRM1 MRO MROH2B MROH6 MRPL19 MRPL2 MRPL35 MRPL38 MRPL42 MRPL9 MRPS18B MRPS22 MRPS23 MRPS28 MRPS6 MRS2 MS4A2 MS4A3 MSANTD4 MSL2 MSRB2 MT-ATP6 MT-ATP8 MT-CO1 MT-CO2 MT-CO3 MT-CYB MT-ND1 MT-ND2 MT-ND3 MT-ND4 MT-ND4L MT-ND5 MT-ND6 MTDH MTG2 MTHFD2 MTMR3 MTMR6 MTMR9 MTNR1A MTO1 MTPN MTR MTRR MTSS1 MUC1 MVK MYG1 MYNN MYO3B MYO5A NAA30 NAA35 NAA50 NAA80 NAALADL2 NAB1 NABP2 NACC1 NAGS NAMPT NANOS3 NAPA NAPRT NARS1 NAT14 NAV3 NAXD NBAS NBN NBPF14 NBPF19 NBPF20 NBPF26 NCAPD2 NCLN NCOA2 NCOA4 NCOA5 NCOA6 NCOR1 NCSTN NDC1 NDST1 NDUFA12 NDUFAF8 NDUFS1 NDUFS3 NDUFV1 NECTIN3 NEDD1 NEK2 NEK3 NEK4 NEK7 NELFA NELFB NEMF NENF NF1 NFIA NFKB1 NFKBIL1 NFYA NFYB NID1 NINL NIT2 NKAPD1 NKX6-2 NLGN2 NLN NLRP14 NMD3 NME1-NME2 NME3 NME7 NMRAL1 NOAZFP NOC4L NOL11 NOL6 NOMO1 NONO NOS1AP NOXO1 NPAT NPFF NPIPA7 NPRL2 NR2E3 NRDC NRDE2 NRGN NSD2 NSF NSL1 NSMCE2 NSUN4 NT5C NT5DC1 NTHL1 NUBP1 NUCLEOLIN NUDCD1 NUDCD2 NUDT4B NUDT8 NUMA1 NUMB NUP153 NUP155 NUP160 NUP205 NUP214 NUP58 NUP88 NUP93 NXN NXT2 OBSCN OBSL1 ODC1 OFD1 OGDH OGFOD1 OGFOD2 OGN OLFML2A OPA1 ORAI2 ORC4 OSBPL10 OSBPL8 OSGIN1 OSTC OTUD4 OTUD6B OTULIN OXER1 OXR1 PA2G4 PAAF1 PACS2 PAFAH2 PAIP1 PAK3 PAPOLA PAQR3 PARK7 PARP3 PAWR PAXIP1 PBXIP1 PCCA PCCB PCDH15 PCDH17 PCDHA12 PCDHA4 PCDHAC2 PCGF1 PCIF1 PCMTD2 PCNP PCNX2 PCYOX1L PDCD10 PDCD2 PDCD4 PDCD6 PDE12 PDE3A PDE3B PDE4D PDE9A PDGFD PDHX PDP2 PDS5B PDXDC1 PDZD8 PDZK1IP1 PEBP1 PECAM1 PECR PEDS1-UBE2V1 PELI3 PEMT PES1 PEX11B PFKL PGAM5 PGAP1 PGAP2 PGAP3 PGBD5 PGD PGGT1B PGM2 PGP PGPEP1 PHAX PHC3 PHETA2 PHF2 PHF20L1 PHF21A PHF5A PHLDA3 PHLPP2 PHRF1 PHTF2 PI4KA PI4KB PIAS4 PICALM PIEZO1 PIGO PIK3AP1 PIK3C2G PIK3CA PIK3R1 PIK3R4 PIM1 PIP4K2A PITHD1 PITPNA PITPNM3 PJVK PKD2 PKMYT1 PLAA PLB1 PLCD1 PLEKHA2 PLEKHA4 PLEKHF1 PLEKHH3 PLEKHM3 PLEKHO2 PLOD1 PLOD3 PLPP3 PLS1 PLSCR1 PLTP PLXNC1 PLXND1 PMAIP1 PMF1-BGLAP PMM2 PMS2 PNPLA6 PNPLA8 PNRC2 POC1B POFUT1 POLD2 POLDIP3 POLH POLK POLL POLR2D POLR2H POLR3D POLR3E POLRMT POMGNT1 POMK POMZP3 POP1 POR POT1 POU5F1 PPARA PPFIA1 PPFIA3 PPFIBP1 PPHLN1 PPIG PPIL4 PPIP5K2 PPM1A PPM1B PPM1J PPM1K PPME1 PPP1CC PPP1R11 PPP1R12B PPP1R13B PPP1R13L PPP1R14B PPP1R2 PPP1R37 PPP1R3B PPP1R8 PPP2CA PPP2CB PPP2R2A PPP2R3A PPP2R5D PPP2R5E PPP3R1 PPP4R2 PPP4R3B PRAF2 PRDM2 PRDM5 PRDX1 PRDX6 PREB PRELID3B PREPL PRIMPOL PRKAA1 PRKAB1 PRKACB PRKAG1 PRKAR2A PRKCD PRKCE PRKCZ PRKD2 PRKD3 PRKDC PRKRIP1 PRMT6 PRMT9 PRNP PROX1 PRPF19 PRPF38A PRPF40A PRPF8 PRPS2 PRR12 PRR14 PRRC1 PRRC2A PRRX1 PRSS23 PRSS36 PRXL2B PSAT1 PSEN2 PSMB3 PSMC2 PSMC5 PSMD1 PSMD12 PSMD4 PSMD6 PSME3 PSME4 PSORS1C1 PSPN PTAR1 PTBP3 PTEN PTGER2 PTGER4 PTGES3 PTGS1 PTK7 PTOV1 PTP4A1 PTPN11 PTPN12 PTPRD PTTG1IP PUM3 PUS7L PWP1 PWWP2A PYGO1 QKI QNG1 QPRT QTRT2 R3HCC1 R3HDM1 RAB10 RAB11FIP4 RAB17 RAB18 RAB21 RAB24 RAB25 RAB29 RAB2A RAB2B RAB5A RAB8A RAB8B RABGEF1 RABL3 RAI1 RAI14 RALA RALGAPA2 RALGPS2 RANBP17 RANBP6 RAP1B RAPGEF6 RARG RARRES1 RASAL2 RASL12 RASSF8 RB1 RB1CC1 RBBP9 RBCK1 RBM10 RBM12 RBM18 RBM3 RBM38 RBM41 RBM7 RBMS2 RBMX RBPJ RBPMS RBSN RC3H2 RCC1L RCE1 RCHY1 RCL1 RCN2 RCN3 RDH10 RDH11 RECQL REEP3 REL RER1 REST REV3L REXO4 RFFL RGS1 RGS13 RGS18 RGS5 RHBDD2 RHEB RHEBL1 RHEX RHOA RHOG RHOJ RHOQ RHOT1 RIC1 RIF1 RIGI RIMOC1 RIPK1 RIT1 RLIG1 RLIM RMC1 RMND5A RMND5B RNASEH1 RNF11 RNF111 RNF115 RNF123 RNF125 RNF13 RNF138 RNF139 RNF14 RNF141 RNF150 RNF170 RNF180 RNF185 RNF19A RNF2 RNF208 RNF212 RNF214 RNF216 RNF25 RNF41 RNFT2 RNMT RNPEP RO60 RORA RPA2 RPAP2 RPAP3 RPF2 RPL7L1 RPN2 RPP14 RPP30 RPS13 RPS16 RPS4X RPS6KA2 RPS6KA3 RPS6KA5 RPS8 RPSA RRAD RREB1 RRM1 RRN3 RRP15 RRP36 RSBN1L RSL1D1 RSPO4 RTF1 RTL10 RUFY1 RUNDC3A RWDD4 RYBP S100A14 S100Z SAP30L SAR1B SARM1 SART1 SATB1 SBF2 SCAF1 SCAF11 SCAMP1 SCAMP3 SCAP SCARB1 SCO1 SCOC SCRIB SCYL1 SCYL2 SCYL3 SDAD1 SDC2 SDCCAG8 SDHA SDHD SDR39U1 SEC13 SEC16A SEC22B SEC23A SEC23IP SEC24B SEC24D SEC61A1 SEC62 SEL1L SELENBP1 SELENOF SELENOO SELENOP SELENOT SELENOW SELP SEMA3A SEMA3C SEMA6B SEMA6C SENP1 SENP2 SENP3 SENP6 SEPHS1 SERBP1 SERGEF SERINC4 SERPINB1 SERPINB8 SERPINF1 SERTAD2 SESTD1 SET SETD3 SETX SF3A3 SFMBT1 SFSWAP SFXN1 SGO2 SGSH SH2B1 SH2D4A SH3KBP1 SH3PXD2B SHLD2 SHOC2 SHPRH SHROOM2 SIGIRR SIGLEC6 SIGMAR1 SIL1 SIM2 SIPA1L2 SIVA1 SIX4 SKIC3 SKIL SLBP SLC10A7 SLC11A2 SLC12A6 SLC15A2 SLC15A4 SLC16A7 SLC18A2 SLC19A1 SLC1A3 SLC1A4 SLC24A1 SLC25A20 SLC25A32 SLC25A6 SLC26A2 SLC26A4 SLC27A3 SLC27A4 SLC29A2 SLC30A6 SLC30A7 SLC30A9 SLC33A1 SLC35A1 SLC35E1 SLC35F2 SLC35F5 SLC36A4 SLC39A6 SLC44A1 SLC46A1 SLC4A2 SLC4A7 SLC66A1 SLC66A2 SLC6A6 SLC71A2 SLC8A3 SLC8B1 SLC9A1 SLC9D1 SLFN5 SLK SLX9 SMAD1 SMAD4 SMARCA1 SMARCA4 SMARCA5 SMARCAD1 SMC2 SMC6 SMCHD1 SMIM14 SMIM15 SMIM30 SMNDC1 SMS SMYD4 SNAP23 SND1 SNRNP200 SNRNP35 SNRNP40 SNTB2 SNU13 SNX13 SNX18 SNX2 SNX4 SOAT1 SOCS4 SOCS7 SOD2 SORD SOS1 SOX12 SP2 SP3 SPAG9 SPATA20 SPATA2L SPATA32 SPATA6 SPCS3 SPDL1 SPG11 SPICE1 SPIN1 SPNS1 SPOPL SPOUT1 SPPL3 SPRED1 SPRTN SPSB1 SPSB3 SPTBN1 SPTLC1 SPTY2D1 SRCAP SREK1IP1 SRFBP1 SRGAP2B SRM SRP19 SRP68 SRP9 SRPK2 SRPRB SRRD SRSF3 SRXN1 SS18 SSBP1 SSC4D SSR1 SSR2 SSX2IP ST13 ST3GAL1 ST3GAL2 ST6GALNAC4 ST8SIA4 STAG2 STARD3NL STAU2 STEAP4 STIM1 STING1 STK17B STK26 STK32C STK38L STK39 STRN STRN3 STT3B STUB1 STX10 STXBP5 STYK1 SULT1A3 SULT1B1 SUMF1 SUOX SUPT16H SUPV3L1 SUSD2 SUV39H2 SUZ12 SV2B SWAP70 SWSAP1 SWT1 SYDE1 SYMPK SYNCRIP SYNRG TAB2 TAB3 TACC2 TADA2A TAF13 TAF1A TAF5L TAF6 TAF7 TAFA2 TANK TAOK1 TAPBPL TAPT1 TATDN2 TAX1BP3 TBC1D13 TBC1D15 TBC1D16 TBC1D17 TBC1D19 TBC1D2 TBC1D25 TBCD TBCEL TBL2 TBL3 TBX19 TCAF1 TCAIM TCAP TCF12 TCF15 TCTN3 TECPR2 TECR TEFM TENT4B TES TET2 TET3 TFAM TFIP11 TGDS TGFA TGFBI TGFBR1 TGIF2-RAB5IF TGM2 TGS1 THADA THAP12 THAP3 THAP4 THAP5 THOC5 THRAP3 THRB TIFA TIGAR TIMM10B TIMM29 TIMP1 TIPRL TIRAP TJP2 TKFC TLK1 TM7SF3 TM9SF1 TM9SF3 TMBIM1 TMBIM4 TMCC3 TMCO1 TMED5 TMED7 TMED7-TICAM2 TMEM106A TMEM121 TMEM125 TMEM126B TMEM138 TMEM143 TMEM14C TMEM154 TMEM168 TMEM170A TMEM181 TMEM183A TMEM185A TMEM187 TMEM192 TMEM198 TMEM204 TMEM208 TMEM209 TMEM233 TMEM245 TMEM260 TMEM267 TMEM273 TMEM33 TMEM38B TMEM39A TMEM39B TMEM62 TMEM63B TMEM63C TMEM70 TMEM81 TMEM87B TMEM88 TMEM91 TMEM92 TMEM94 TMPO TMTC3 TMUB2 TMX1 TMX2 TNFRSF10A TNNI2 TNPO1 TNRC18 TNRC6B TNS2 TNS3 TOB1 TOM1 TOMM70 TOP1MT TOP2A TOPBP1 TOPORS TOX4 TP53BP2 TP53RK TPR TPRG1L TPRKB TPRN TPST1 TRAF3 TRAF6 TRAM1 TRAPPC10 TRAPPC12 TRAPPC13 TRAPPC6B TRAPPC8 TRAPPC9 TRDMT1 TREX1 TRIM21 TRIM23 TRIM28 TRIM44 TRIM9 TRIP11 TRIP12 TRIP6 TRMT1L TRPC4AP TRPM4 TRPM7 TRPS1 TRPT1 TRPV2 TSC22D4 TSLIG3C TSN TSNAX TSPAN13 TSPAN8 TSSC4 TTC3 TTC33 TTC39B TTC9B TTF1 TTF2 TUBA1C TUBA4A TUBA8 TUBGCP2 TUFM TUT1 TVP23B TWF1 TWSG1 TXLNA TXNDC9 TXNL4B TXNRD2 TYSND1 UBA1 UBA2 UBA5 UBAP2 UBE2D3 UBE2I UBE2J2 UBE2N UBE2Q1 UBE2W UBE3A UBE4A UBL4A UBLCP1 UBQLN1 UBR2 UBR3 UBR4 UBR7 UBXN2B UBXN7 UCHL5 UCK1 UEVLD UFM1 UFSP2 UGDH UGGT1 UGP2 UGT8 UNC50 UPF1 UQCC3 UQCRC1 USF3 USO1 USP1 USP13 USP14 USP20 USP28 USP38 USP39 USP47 USP53 USP7 USP8 UTP11 UTP6 UTRN VAC14 VAMP3 VAMP4 VAMP8 VAPA VARS2 VAT1 VBP1 VCAN VCP VEZT VGLL1 VGLL3 VHL VIRMA VKORC1L1 VMA22 VPS11 VPS29 VPS33B VPS39 VPS41 VPS4A VPS53 VRK2 VSIR VWA1 WAC WASHC4 WDFY3 WDR13 WDR26 WDR3 WDR41 WDR43 WDR44 WDR46 WDR81 WDR89 WFDC10B WHR1 WIPI1 WIPI2 WNK1 WTAP WWTR1 XPO4 XPOT XRCC4 XRN1 XYLT2 YAF2 YAP1 YBEY YEATS4 YIF1A YIPF4 YIPF5 YME1L1 YPEL5 YTHDC1 YWHAH YWHAQ YY1 ZACN ZBTB1 ZBTB11 ZBTB3 ZBTB34 ZBTB38 ZBTB40 ZBTB45 ZBTB7A ZC2HC1A ZC3H11A ZC3H12B ZC3H13 ZC4H2 ZDHHC13 ZDHHC18 ZDHHC20 ZDHHC9 ZER1 ZFAND1 ZFAND2B ZFAND3 ZFAND6 ZFP37 ZFP41 ZFP69B ZFPM2 ZFTRAF1 ZFX ZFYVE19 ZGPAT ZHX1 ZIM2 ZKSCAN1 ZMYM3 ZNF100 ZNF107 ZNF124 ZNF134 ZNF136 ZNF140 ZNF143 ZNF146 ZNF148 ZNF17 ZNF174 ZNF177 ZNF180 ZNF181 ZNF207 ZNF212 ZNF217 ZNF219 ZNF227 ZNF254 ZNF256 ZNF263 ZNF264 ZNF277 ZNF281 ZNF317 ZNF33A ZNF341 ZNF354C ZNF382 ZNF383 ZNF395 ZNF398 ZNF41 ZNF426 ZNF436 ZNF441 ZNF444 ZNF445 ZNF468 ZNF470 ZNF484 ZNF500 ZNF510 ZNF511-PRAP1 ZNF521 ZNF524 ZNF555 ZNF562 ZNF568 ZNF569 ZNF570 ZNF574 ZNF580 ZNF581 ZNF583 ZNF615 ZNF616 ZNF623 ZNF639 ZNF641 ZNF649 ZNF652 ZNF653 ZNF662 ZNF669 ZNF672 ZNF675 ZNF684 ZNF687 ZNF699 ZNF701 ZNF708 ZNF713 ZNF718 ZNF728 ZNF75D ZNF761 ZNF770 ZNF773 ZNF782 ZNF784 ZNF791 ZNF805 ZNF816-ZNF321P ZNF829 ZNF839 ZNF844 ZNF845 ZNF85 ZNF860 ZNF92 ZNG1B ZP3 ZRSR2 ZSCAN12 ZSCAN29

Column: 41598_2025_1459_MOESM2_ESM.xlsx-WGCNA-KEY_GENE-38
Genes (36): ADAMTS1 BCL2L2-PABPN1 BHLHE41 BHMT2 BUD13 CCDC152 CCDC6 CD209 COL4A1 COL5A3 CST3 CTR9 CYB5D1 DEPDC7 DNAAF5 EEF2K GNA14 IRF4 ITGAV JAG1 LIF MAML2 MAT2A MMP13 MT-ATP6 MT-CYB MT-ND1 MT-ND2 MT-ND6 NKG7 PER2 RASA3 SPATA46 SULT1E1 TUBG1 YTHDC2

Column: 41598_2025_1459_MOESM2_ESM.xlsx-LASSO_SVM-RFE_Random_Forest-LASSO-20
Genes (18): ADAMTS1 BHLHE41 BHMT2 BUD13 CD209 COL5A3 CTR9 DNAAF5 IRF4 ITGAV LIF MAML2 MT-ATP6 MT-ND2 NKG7 PER2 RASA3 SULT1E1

Column: 41598_2025_1459_MOESM2_ESM.xlsx-LASSO_SVM-RFE_Random_Forest-SVM-RFE-26
Genes (24): ADAMTS1 BHLHE41 BUD13 CCDC152 CCDC6 CD209 COL5A3 CYB5D1 DNAAF5 GNA14 IRF4 ITGAV LIF MAML2 MMP13 MT-ATP6 MT-CYB MT-ND2 MT-ND6 NKG7 RASA3 SPATA46 SULT1E1 TUBG1

Column: 41598_2025_1459_MOESM2_ESM.xlsx-LASSO_SVM-RFE_Random_Forest-Random_Forest-32
Genes (32): ADAMTS1 BCL2L2-PABPN1 BHLHE41 BHMT2 BUD13 CCDC152 CCDC6 COL4A1 COL5A3 CST3 CTR9 CYB5D1 DEPDC7 DNAAF5 EEF2K IRF4 ITGAV JAG1 LIF MAML2 MAT2A MMP13 MT-ATP6 MT-CYB MT-ND1 MT-ND2 MT-ND6 NKG7 PER2 RASA3 SULT1E1 YTHDC2

Column: 41598_2025_1459_MOESM2_ESM.xlsx-LASSO_SVM-RFE_Random_Forest-DEGs-10
Genes (10): ADAMTS1 BHLHE41 BUD13 COL5A3 IRF4 ITGAV LIF MT-ATP6 MT-ND2 NKG7
